Paper: PMC7484092
Source: Rummagene, which extracts columns of genes from supplementary tables. Genes are given as human symbols even where the study used another organism, and not in the table's order.

Column: v1.xml-Table_2-Unnamed_5
Genes (11): ABCA7, AGBL4, APOE, ARHGEF28, CSMD1, MS4A6A, NSF, PDCL3, PKD1L2, TOMM40, TREM2
